Gene lists read by software from the paper's tables and supplementary files (Rummagene). Names were converted to human gene symbols, whatever the organism studied; row order is not kept.

Genes (5): ELP2, KCNH2, POLR2D, POLR2G, TYR
Column: FEBS-293-271-s001.pdf-0-NTF2

Genes (17): CDC73, DIS3, ELP1, ELP2, ELP3, HPSE2, NUP107, NUP85, POLR2D, POLR2G, PWP1, RPS20, SEC24B, TOMM6, TYR, USP6, ZPR1
Column: FEBS-293-271-s001.pdf-2-Unnamed_3

Paper: PMC12797000
